Paper: PMC2749934
Source: Rummagene, which extracts columns of genes from supplementary tables. Genes are given as human symbols even where the study used another organism, and not in the table's order.

Column: pone.0007271.s001.xls-Sheet1-Primer_Name
Caption: 2CT(test)−2CT(cyclophilin). This data is plotted in Figure 1 and primer sequences are shown in **Table S1**  PCR primer sequences used for the qRT-PCR analysis(0.03 MB XLS)  Click here for additional data file
Genes (8): IGFBP2, GYS2, ADRA1B, PCK2, DGAT2, ACOX1, FABP7, POLR2A
